Paper: PMC8949301
Gene lists read by software from the paper's tables and supplementary files (Rummagene). Names were converted to human gene symbols, whatever the organism studied; row order is not kept.

Column: materials-15-02233.nxml--Cervical; materials-15-02233.nxml--Middle; materials-15-02233.nxml--Incisal
Caption: groups measured over different discolored substrates are presented in Table 1, Table 2 and **Table 3**  Mean values and standard deviation of CIE L*, a*, b*, C*, and h° color coordinates of zirconia crowns on different substrates evaluated for the incisal areaND1ND2ND3ND4ND5ND6ND7ND8ND9ZrM
Genes (6): MT-ND1, MT-ND2, MT-ND3, MT-ND4, MT-ND5, MT-ND6
